Paper: PMC12295933
Gene lists read by software from the paper's tables and supplementary files (Rummagene). Names were converted to human gene symbols, whatever the organism studied; row order is not kept.

Column: ijms-26-07017.nxml-Table_1-Characteristic
Genes (27): CTNNB1 VHL TP53 ABL1 NOTCH1 SMAD4 BRAF STK11 EZH2 PIK3CA RET APC MET BAG6 ERBB2 AKT1 JAK3 MLH1 PIK3R1 CDH1 CDKN2A FBXW7 FGFR3 MAP2K1 KDR SMARCB1 ATM
